Paper: PMC3664212
Gene lists read by software from the paper's tables and supplementary files (Rummagene). Names were converted to human gene symbols, whatever the organism studied; row order is not kept.

Column: v1.xml-Table_3-Closest_gene
Genes (5): SYNPO2L, HCN4, PRRX1, CAV1, SYNE2
